Paper: PMC10742177
Gene lists read by software from the paper's tables and supplementary files (Rummagene). Names were converted to human gene symbols, whatever the organism studied; row order is not kept.

Column: cimb-45-00631.nxml--Symbol
Caption: for 24 h. All the differentially expressed genes that were upregulated are listed in **Table 2**  Cytotoxicity genes upregulated in Cotyledon-AgNPs-treated cellsFASNSREBF1CPT2ASB1HSPA1BABCC2CASP9MKI67
Genes (8): ABCC2 ASB1 CASP9 CPT2 FASN HSPA1B MKI67 SREBF1
